Paper: PMC11414269
Gene lists read by software from the paper's tables and supplementary files (Rummagene). Names were converted to human gene symbols, whatever the organism studied; row order is not kept.

Column: 13287_2024_3874_MOESM2_ESM.xlsx-Table_S2-Unnamed_1
Genes (19): BDNF, EFNA1, EFNA2, EFNA3, EFNA4, EFNA5, EFNB1, EFNB2, EFNB3, GDNF, LIF, NGF, NRG1, NRG2, NRG3, NRG4, NTF3, NTF4, ZFP92
